Paper: PMC12771999
Source: Rummagene, which extracts columns of genes from supplementary tables. Genes are given as human symbols even where the study used another organism, and not in the table's order.

Column: 40779_2025_679_MOESM1_ESM.xlsx-Table_S8-Unnamed_2
Genes (220): STAT3, CYP2A7, ATR, IL7R, TP53, CTNNB1, MAPK1, PRKCB, APC, RPTOR, ARAF, PRKCI, AR, GNAS, PBRM1, MAPK3, BRAF, ARID1A, MTOR, PIK3CA, LHCGR, FGFR1, MAP3K1, TOP2A, BRD4, GATA6, LIN28B, ADGRB3, PTK2, DAXX, KMT2B, FGFR3, NKX2-1, DENND1A, RICTOR, RHOA, NBN, ETV1, PRDM1, PDGFRA, MUTYH, CDK8, PRSS3, GATA3, NOS3, MTHFR, BLM, THADA, RAD54L, BRCA2, NTRK3, FANCL, BRCA1, FANCE, CDK4, CHD4, FANCD2, STAG2, NOTCH2, PAK2, ERCC5, TGFB1, CBLB, PTPN13, TET2, ABCB1, PAX5, ERBB4, SETD2, FOXO3, TGFBR2, AXIN2, CREBBP, JARID2, TSC2, AKT3, HGF, CUL3, CD274, PLK1, CHEK2, KEAP1, BTK, FGF19, BARD1, TMEM127, PDE11A, SETBP1, RB1, IFNGR1, INPP4B, TAP2, PKHD1, POLE, POT1, IRF1, ASXL1, HMOX1, TNF, HDAC9, CYP2C9, CDC73, MYBL1, MMP1, HDAC1, ROS1, FGFR4, BCL2, TEKT4, MET, EXT2, CYLD, NF2, RNF43, RECQL4, RAD51C, JAK2, NFE2L2, TMPRSS2, DLL3, MPL, XRCC5, NTRK2, STK11, STAT1, KRAS, AMER1, LIG4, CYP3A4, FLT1, POLD1, MLH3, PTEN, PREX2, EP300, EPHA5, SF3B1, RUNX1T1, EPHA3, CHD8, SPRED1, SMARCA4, DNMT3A, ZNF703, PAK3, GATA2, CYP2A6, CDK12, TEK, TUBB3, ATRX, FLT4, NRG1, PRKAR1A, PGR, CDK6, BCL2L1, MGMT, NRAS, DOT1L, GATA4, ERCC2, KMT2A, MITF, FBXW7, SGK1, HNF1A, MIF, NOTCH1, KITLG, XRCC3, BCR, CYP2D6, GRIN2A, TP63, SMAD3, IGF2, GRM3, CDKN2A, CTLA4, TERT, WT1, EMSY, SPOP, B2M, MRE11, PIK3R2, DDR2, GRM8, TPMT, TOP1, NTRK1, RAC1, CXCR4, CDKN2C, LRP1B, FOXL2, GSTM4, ERBB2, BRIP1, CASP8, KDR, FANCM, ERCC3, ARID2, PLCB4, CSF1R, ATM, PHOX2B, PDGFRB, SUFU, RAD50, AXL, GNAQ, ALK, EGFR, PTCH1, FAT1, NSD1, MDM2

Column: 40779_2025_679_MOESM1_ESM.xlsx-Table_S9-Unnamed_5
Genes (44): CDKN2A, CTNNB1, EGFR, AKT1, LRP1B, NFE2L2, NQO1, KDR, ASXL1, TYMS, HDAC9, MED12, DPYD, BRAF, APC, ATM, SMARCA4, TP53, MAP2K1, KRAS, CDK8, HRAS, NTRK3, AR, PIK3CA, NF1, PTEN, SETD2, FBXW7, HGF, RB1, SMAD4, STK11, KIT, DNMT3A, ARID1A, QKI, ERBB2, CDK4, KEAP1, SF3B1, RICTOR, SOX2, RET
